Paper: PMC5836376 (part 2 of 2)
Source: Rummagene, which extracts columns of genes from supplementary tables. Genes are given as human symbols even where the study used another organism, and not in the table's order.

Column: supp_TIR117.000383_132937_2_supp_37780_p0vb9k.txt--Gene_names
Caption: Supplemental Data
Genes (2321): VASP, HIC2, LGALS9, ATP6V0A1, RO60, DBNL, SCN8A, ATF7IP, PEX14, HLTF, BUB1, CMIP, MCOLN2, IGF2R, RPL35A, KHDRBS1, GBP3, WDR87, CACNA1A, CCL5, TRAPPC1, SLC9A7, PCDHGB4, SAXO1, PSMA7, PMPCA, GIPC1, HS2ST1, COLGALT1, NBEAL2, CHMP2A, GALNT4, SINHCAF, UCHL5, METAP1, AP1M1, BCAS2, DACT2, CNTLN, TYK2, ATF6, FRK, PKP4, CHM, SPP1, LARP1, IGFLR1, DHPS, PCM1, NUMBL, XYLT1, ZBTB41, IL2RG, ZNF207, OPTN, ILDR1, TATDN1, UBXN1, MBNL1, CD79B, WDR46, DDX5, CAPN11, ITPR1, YDJC, BSG, LRIG2, SIPA1L3, ITGB1, TPP1, LAMB1, FAR2, SIVA1, PFDN6, AGA, CDCP1, SHC1, RUFY1, LIMD2, TENM2, BLTP1, AHSA1, VPS8, DLD, TOM1, PTPRA, DCAF1, FOXN4, SCAMP1, LSS, COMMD8, SEC62, TCIRG1, LAMB2, ERAP1, OXR1, CD19, MARCKSL1, SCRIB, POFUT2, AIFM2, NIPA2, WAS, DPP7, UGGT1, ABCA12, IFIT3, AAMP, ADORA2A, COL8A2, LAPTM5, PLA2G15, EPHB4, PDGFRL, GRINA, UBR5, CAPG, RPS4X, DDX21, SLC2A3, TMSB4X, ATP6AP1, MARCKS, LIME1, VPS33B, DNAH14, RPS6KA3, CAB39, SERPINA1, NFATC2IP, STAU1, FAM171A1, HDLBP, GBA1, LRP5, N4BP1, USP18, SH3BGRL, CASP14, VWA5B1, HCLS1, CAPN5, ITPA, CFL1, IGLL5, GALNT14, RNF223, ATP11C, SV2C, STK3, CLIC1, TNFRSF1B, MTX2, RAB39B, KDM4B, FTH1, PPP2R2A, VIM, EFR3A, HCFC1, JAM2, PPP1R15A, OTUB1, IGFBP4, ERGIC1, PVRIG, GRN, CYLD, NFKB2, LMAN1, B3GNT2, RPL8, PPP2R5C, RERE, PLIN4, CD300A, B3GALNT1, C1QBP, OS9, DDX6, GLB1, EFNA1, MCL1, DDR1, EIF4B, CCDC59, DARS1, PPP1R16B, AURKA, CAVIN3, SRGN, CALR, RSL1D1, MPEG1, FTSJ1, MGRN1, CCL3, LIG1, FUT8, LDLR, IL17RA, MKNK2, FAT2, ANTXR2, DCTN5, APLP2, SIDT2, KPNA2, UBTF, EIPR1, TTK, BAZ1B, CNR1, NECTIN1, HK2, CDV3, MCM3, ZDHHC20, PFN1, UNC45A, ANXA5, BACC1, CPAP, HDAC6, PABPC1, FAM3C, MPC1, ATXN1, CD53, GNAS, POLR2B, COL6A2, TNFRSF17, MYO1G, TRAPPC6A, RSPRY1, CTSZ, MON2, CLCN7, SORCS1, OPHN1, CHPF2, AP1B1, YRDC, DNAJA2, YWHAB, PALMD, CRYGN, PIK3AP1, XXYLT1, ITFG1, GDAP2, MTCL1, CIB1, YWHAE, GNL3L, BIRC6, CD109, COX7A2, CAPN15, ERLIN2, NPTN, VANGL2, DNAH5, HMCES, ORAI1, ZC3H3, CDH2, VPS35, UTP6, EIF6, TMED3, BRIX1, CDR2, CFAP206, HLA-DPA1, SNRNP200, BAZ2A, B4GALT1, AOAH, A2ML1, OARD1, H1-3, PCNT, ASCC3, TMEM185A, SCAMP3, WDSUB1, CRTAP, FUCA2, GLA, SLC39A1, SDCBP2, MR1, GBF1, PXDN, SYK, CCN1, ATP13A5, CSNK1A1, SERPINB3, TNFRSF13B, CD58, SAMM50, PAIP2, CTSB, HEXB, ELL, ABCG2, UBE2D4, NTN1, NSG1, TLR7, RAB3D, FDFT1, MAN1A1, ATP6V1E1, GGA2, DNM1L, FAM204A, ST6GALNAC2, PSD4, AP2B1, FSCN1, DAPK1, MDH2, DRAM2, RPS11, SNRNP40, CHMP4B, DHX9, RPF1, RPS15, CAD, GDI2, DNAJB6, CD2BP2, NOAZFP, MAP1LC3A, ACTN4, AMPD2, MBTPS1, UPF1, COPA, SLC43A3, DSE, SLC12A2, MSN, HSPA2, ACTR2, PTPRCAP, MPP1, RNF20, UNC13D, TMEM87A, TARS1, CARNMT1, ITGAV, SPATC1L, ABI1, CCDC88A, RP2, RABGAP1L, TTR, VCAM1, RPS13, JAML, SRM, CSMD3, LHFPL2, PACS1, NOP56, STK36, KIF1B, PTK2B, PEG10, XYLT2, HSP90B1, STRN3, PCBP1, SBSN, MMP21, CHST11, FADD, RALA, PPP1R7, KCNN4, LYPLA1, POC1A, SERPINI1, TPM4, ECH1, CYRIB, DYNC1H1, GALNT1, SLAMF1, ITM2A, MX1, HSPD1, RPL17, SERPINH1, PCSK7, GLB1L, DECR1, ATP6AP2, CCDC175, SLC25A46, CDK5RAP2, TRAF1, HTT, GXYLT1, RNF213, SLC25A32, LTB, SERINC3, ADAM17, STING1, F11R, DYM, ECD, CFAP58, RPS9, IFNAR1, LFNG, ULK1, MCM7, FBXW10B, DLGAP4, RPS8, TMEM192, RPS3A, YEATS2, PTPN11, MST1R, ARRDC1, ABHD3, INTS6L, CIAO1, RAI14, IRF4, STX10, SREBF2, PPM1K, SLC35B2, RIDA, HGS, DUSP10, ZDHHC1, ALG11, NUP155, STXBP2, TOP2A, CD244, NUP107, AXL, RABAC1, MGAT4A, PRPF19, ICAM4, UNC5A, SOAT1, NETO2, HMGN2, USH2A, CYP51A1, ACAP2, TPCN1, KCNQ5, LIN52, CLEC16A, SF3B1, UBA52, TRRAP, ENO1, EPB41L5, RPLP2, PI4K2A, CDK17, OASL, OGT, AKAP11, RRM1, PSMC4, MYO1C, PRRC2C, PRRT3, RAB1A, LGR4, STUB1, SEC22A, CAPNS1, RDX, ATP13A2, TRPM7, CYBA, DYNC2H1, TFR2, DPP9, SEC16A, STX16, VPS4A, VANGL1, ABCC1, PSMD3, ITGA4, RAB4A, TRAK1, DNAJB9, JAK2, ATP7A, KIDINS220, DNAH6, TPGS1, FAM43A, PAAF1, CRIPT, M6PR, VPS28, GABARAP, PDE6C, CLUL1, VPS37C, CHRNA1, IFITM1, IGF2BP1, SLC25A17, GADD45B, HMGCR, BTD, RUNDC1, CEP250, KCNK2, TNK2, LGMN, SNX2, PTPRC, GLG1, RAB21, CSTA, GATAD2A, NDUFC2, CLTA, LIPA, IGF1, DNTTIP1, HELLS, C19orf53, VPS26A, PEA15, TIMM8B, MFN1, CERK, SLCO4A1, LATS2, TNFSF13, CNOT11, AFG3L2, CTDSP1, SUCNR1, ATP12A, ASNS, VWCE, ICAM3, RPL27, PTMA, IDH3G, RMC1, RPL13, NUCB1, VPS9D1, NUP58, UBE2N, ZC3H12D, TMEM62, NAF1, FUCA1, PASD1, LPCAT1, EIF3I, GTF2I, C1GALT1C1, LAG3, RPL24, PLBD2, MAPRE1, PI4K2B, XPO4, ALDH8A1, SHKBP1, HTN3, LMAN2L, CAPN1, SPATA2L, XRN1, PCYT1B, PRR33, BOC, SMC4, FREM3, SPG11, NTPCR, CYC1, NPC1, SQSTM1, CUL3, SPART, NCAPD2, BRD8, DZIP3, CTSH, PKN2, NLRP10, WDR54, ZBTB22, POGLUT3, H2AC21, SEC23B, MYZAP, AKIRIN2, PDLIM7, SIT1, TEX10, TOP3A, RPS16, NIT2, RPL27A, SDF4, PDIA5, ANKRD17, RPS26, KIF14, ORMDL3, CNTRL, B4GALNT4, RANBP1, VPS16, ATP13A3, GMFG, FXYD5, WEE2, TCN2, SYNC, EBI3, BET1L, ACOX3, IFNAR2, SYCP2, HGH1, TELO2, TCL1A, LRBA, RPL21, UCHL1, SF3A2, DUXA, GOLM2, PSMC2, CHSY1, MTMR4, CCT2, GTF3C1, NUCB2, PTPA, HLA-C, SLC4A2, EIF4A1, TMED10, GPR108, GRAP, SMARCC2, VCL, PDIA3, AASDHPPT, GRM6, ANXA6, AHCYL1, VPS13C, PCNX3, SLC39A10, AKAP1, TRABD, TBC1D5, CD99, C1orf116, LRRC8D, SCARB1, KDM5B, ACTRT3, FIS1, AP5B1, TCP1, CLSTN3, RHCG, RSF1, TP53BP1, IQGAP1, MBIP, TGFBR2, FDPS, CLCN6, HSPA9, IL4I1, TNFSF18, PLCG1, GOLM1, PGK1, SLC16A6, APPL1, EIF3G, VPS29, MTHFD2, NCOA4, PARK7, SLU7, HSPA5, MRPL28, TLN1, EIF2AK2, AIF1, API5, ATP2C1, MEI1, PLEK, CMBL, ST3GAL2, CCND3, DICER1, ALG5, NF1, HLA-DMB, TDG, IGSF10, CNKSR2, CD44, GNAI2, PIK3R4, FBXL8, FXYD2, MTCH1, IL3RA, SLCO1B3, RBM12, PLAA, NRROS, PTTG1IP, LAMP1, PROS1, NT5DC1, IL4R, TBK1, SLC38A5, CCT4, HLA-F, IL21R, KPNB1, UNC119, PLCL1, HGD, RETREG3, OMD, C12orf71, CD74, STOML2, CLPTM1, CLEC17A, TBC1D10B, STIP1, COX4I1, IFI6, XIRP1, PGM2, GPR65, UBE2V1, SLC25A3, IDI1, NUCLEOLIN, PASK, RB1, LMNB1, BST2, EPG5, STK10, RRP9, NAPSA, ATP6V1D, HDDC2, DUSP14, RFFL, ITGA1, LAMTOR4, TAF6, CHPF, PPM1G, EYS, STX11, PHB2, RPL19, MID1IP1, PAF1, HLA-DOB, TNFRSF21, NONO, CHD4, HADHA, ZNF445, APBB1IP, PTPRG, PTPN23, TRMT5, TPO, GMNN, FASN, AQP9, B3GAT3, LRRC8A, LTA, BTN3A2, ACMSD, ZNF485, ZGPAT, FOXRED2, MCFD2, GPX1, ACSL5, ADD3, SRPRA, CD22, PSMD11, SPCS2, WDR75, FLNB, PLSCR3, LDLRAD4, DSP, MYO1B, TMEM200C, NUP93, KCNK5, CEP162, ANKFY1, RORC, ELOVL1, VAMP2, ATAD2, PPP1R21, LGALS1, MRPL12, ABRACL, TMEM130, SLC52A2, TOM1L1, ADAM10, CIZ1, MAN1C1, RTRAF, SORBS3, FCER2, SORBS1, BAX, B4GALT5, FAM20C, UNKL, HLA-DQB1, MAN2A1, NYNRIN, NCK2, POLR2A, SMC3, IKBIP, TM9SF4, TUT4, TRIM14, B4GALT4, ANKHD1, OSBP, AKR1A1, EDEM3, SNX4, SMC1A, MRPL35, SEMA4A, CROT, TOR3A, MMP7, KCTD5, TOR4A, KIAA1549, IL1R2, ISG15, ARL6IP1, MINDY1, TFG, GABARAPL2, ADAM15, DHX8, PLOD1, PKD1, GSE1, CCND2, BMPR2, ZDHHC13, UBXN6, LCP1, BLTP3A, NAA50, DSG2, GDPD1, EHD4, GNPTAB, RECQL5, PDIA6, ZC3H7B, GINM1, CCDC33, TRAIP, RAB4B, HSD11B2, ABCC4, TERB1, ESCO2, IST1, ASPM, SMURF2, HMMR, PSMA5, B4GAT1, CADM2, RPS18, BSPRY, ATP1B3, ZAN, PPP4R1, ADCY7, GALNT6, TMEM175, PLA2G7, RTN4, CAT, TNFRSF19, ARFGAP3, MAP3K4, TSNAX, TNXB, RPL36, UBE2Z, CALHM6, GOSR1, UBIAD1, LAS1L, PLK1, ATP8B3, HLA-DOA, MLX, KDM1A, DAAM1, TNFSF9, MCAM, EDA2R, NEURL4, SIK3, FGFR1, PSMA2, SHROOM1, LAT2, MKI67, APOL1, PPP6R3, ZNF706, HUWE1, IFI30, SF3B3, NHP2, IL2RA, PPP4C, SMARCC1, CASK, DHDDS, LGALS3BP, SIDT1, SEC24C, PIBF1, NUP98, ITGB7, GMCL2, TXNDC9, NSMCE1, MRPL20, S100A11, PFKM, CBFB, TXLNA, CANX, USP11, SORL1, C4orf50, IFIH1, STAT6, DRAM1, EIF3D, LBR, CD248, RPS2, STIMATE, SUCO, CWC15, AFDN, PLCG2, SREBF1, CXCR4, VCP, ADD1, TALDO1, UGCG, LRP6, TNNT3, POLR2G, PSMA1, SLC9A1, GSK3B, NUDT21, TCP11L1, ANAPC4, STXBP5L, LARP4, TXN, MGAT2, RPL7A, GAK, ABHD13, ANKRD61, UBAP1, UBXN4, UBQLN2, ICAM2, PSMD2, OGFOD3, EIF2AK1, PIP4P1, TRIM33, STAM2, EIF3B, WBP1, ATP5PB, CLASP1, EEF2, LMNA, RPL13A, AGMAT, CRBN, PPP1R9B, EP300, NUBP2, ATP11B, LSR, SLC16A1, PRELID3B, IFNGR1, MZT1, ANGPTL6, MGAT5, DNAJC3, NFATC2, LAMTOR3, DHRS4, MYD88, NDUFV1, SELL, ZNF582, ACAT2, PSME1, UBTD2, CD48, APOB, GFPT1, RPSA, MYDGF, FCGBP, F5, DIP2C, NAPEPLD, MFGE8, WWP1, YIPF4, SLC12A7, NDUFA1, B4GALT3, ORAI2, PLD3, STK33, HAPLN3, HLA-DQA1, PSMD13, S100A8, WDFY3, PACSIN3, PCDH18, SRP14, KSR1, PCDHGC3, TPP2, LRPPRC, ZBTB48, HBS1L, COG4, FTL, SMARCD2, NAGLU, FAM89B, ACP2, SZRD1, RGS1, RAF1, GALNT10, PTBP1, SPTBN1, COG6, SLC5A3, TRADD, SYNGR2, GTF3C6, RPRD1B, CD70, EMSY, LRRFIP2, UBE4A, GAPDH, HLA-A, YTHDC1, CDC42SE2, CLTC, MAGEF1, TRIM5, NPM3, GBGT1, CDK1, EZR, ADGRG1, HIRA, NEURL3, HYOU1, NCAPG, FCGRT, RTN4R, PRICKLE1, SNX14, SLC71A1, AKAP13, WWP2, YME1L1, CAPN13, ABI3, FRMD4A, FCHSD2, HLA-DRB1, PAIP2B, BRAP, HM13, NIP7, RPS25, APMAP, UQCR10, ASXL2, GLO1, NHLRC3, CHAMP1, HLA-DRA, SLC26A2, CPM, ZNF665, GLS2, RPS19, TIMP1, ENPP2, EMC2, VHL, FKBP15, RPN1, CKAP4, TFRC, ECE1, SCAMP2, STRBP, PIF1, SNX1, H2AC14, SLC2A5, RAB5B, ZFYVE16, NIFK, CANT1, PIP4K2A, EP400, RPIA, RRAS2, XPO1, HLA-DPB1, NIPSNAP1, ATP5MK, TBC1D15, SLC4A7, CAPRIN1, RAB14, PDE11A, TRPV1, SALL2, AP3D1, OR14I1, LAMP2, SNAP47, LIMCH1, PRCP, DUSP5, DEPP1, H2AJ, ZBED1, PPHLN1, CHPT1, IL27RA, TMEM59, TEP1, SPATA31H1, WHAMM, TNFSF10, IL1R1, BROX, DNASE2, ARHGAP30, ZNF778, DNAJB1, EBF1, NUP188, RPS28, S100A9, CRNN, SUCLG2, SCP2, RPL28, CHL1, EFTUD2, VPS39, HJURP, AATF, ELAVL1, ERP29, OXSR1, POR, EPHB3, ZFYVE21, STK4, EXOSC5, TYMP, PUS1, CR2, RNASET2, NBR1, NRAP, AP3M2, COCH, XRCC5, PKM, RIMS1, AFG2B, PLIN2, MAMDC4, YARS1, HS3ST1, STAT1, STX12, LRP11, RPS17, CTSA, DOCK8, GSR, SLC38A1, PLXNA2, MAP1A, MTA2, CKAP5, PSMB1, PRPF31, SERPINB4, IRAG2, MTCH2, SPG21, DZIP1L, CTSC, IGL, EML2, ACADM, VPS26B, ATP5ME, STX5, ATP9B, CYP1A1, DDB1, CXorf38, GLT8D1, DROSHA, SH2B3, AGL, ATP1A1, MVP, SNX29, ESAM, SLAMF6, CTR9, CDC20, S100A10, ARHGAP39, ADGRA2, HYAL2, SLC3A2, C11orf24, TTN, MIF, VPS4B, PSMD8, MYH3, NISCH, VARS1, TUBB6, FAM222A, CEMIP2, GAPT, POLR1F, MYT1, ATP8A1, RAB7A, P2RY8, ADA2, ACP5, CSNK1G2, FBXO41, DNAJB11, CALCOCO2, ARHGEF11, NRCAM, MMP9, NCOA3, PLD4, C16orf89, S100A7, PON3, TNIP2, SEMA4C, DDR2, INTS1, SLC4A4, PARP14, NPY2R, XRCC1, HSPA8, ATP8B2, RCAN1, SAYSD1, IQSEC1, PRDX5, KIF2A, PTRH2, NIF3L1, PCDHGB5, PMM1, ANKRD37, BRAT1, MELTF, FLT1, EFHD2, KDM5A, CRYBG3, TANK, PIK3IP1, SLC29A1, SNX8, CCDC14, GNAI3, EXOSC7, TMEM168, SMG6, CNNM3, DNAJA1, DNAJC1, SNX17, KCNAB2, FEN1, FZD6, UVRAG, CBR1, CYTH1, CARMIL2, UNC119B, VPS45, HERC6, RGL1, OSBPL2, CCDC47, DAD1, UROD, STOM, ITGA5, CCR7, PARP4, RIGI, MALT1, MAPK1IP1L, KTN1, CLSTN1, NDUFB10, FLOT1, F2RL3, LDHB, FAT1, EVC2, ATP1B1, CA12, DNHD1, FGF2, ETF1, EIF3E, CXCL10, HSP90AB1, CTNNB1, PITPNA, TWF2, TRIM25, VTA1, TLR10, CTSS, PALS1, TNIP3, CHMP2B, KIAA2013, SLMAP, ALCAM, GAR1, NCOA7, TMEM247, SCIMP, SUCLA2, DAAM2, STAM, MLEC, CRMP1, GNG5, FOXP1, CPNE8, TGFB1, ENTPD1, ARPC1B, ARID1A, RPL6, CCL22, DIPK1C, ANP32A, FAM227A, KEAP1, PDCD5, PIN1, CCDC50, LMBRD1, ATOX1, ARHGAP15, CAP1, SLC30A6, TET3, SLC12A6, PDIA4, NXNL1, NBEAL1, LYN, SMPDL3B, FAU, TCHH, RNF13, CDSN, MAN2A2, PERP, FOXQ1, RPL23A, IRF2BPL, SGSH, AUP1, P4HB, RRN3, PSMD7, FAM234A, SLAMF7, CD180, PPT1, ACP3, PLD1, POLR1A, EEF1D, DDX60L, DENND1B, GFM2, COMT, CDH1, UBXN7, HSPA4L, SGMS1, CLTB, RPL31, PLP2, PIEZO1, LIPE, MFSD8, ACBD3, CTBS, SH3PXD2B, GALNS, PIGS, RYR3, COG1, HPSE, SMAGP, EMILIN1, DEFB128, MINPP1, SLC7A1, SEL1L, ARCN1, HIKESHI, PTPRS, HSP90AA1, RNF115, LRRC8C, CCR10, MRPL19, PPP5C, PLXDC2, CTSD, GNB1, MYO6, STX6, TMEM123, CCT5, HAUS6, B4GALT6, COPB1, BZW1, TMEM156, SART1, LAMC1, OXA1L, TMX3, RPL3, THAP2, TP53, DAG1, GALNT7, PRKAR1A, HLA-G, RAB9A, TNFSF14, EDN1, HSPB1, BTBD7, BTF3, USP38, CEP85, IRF7, FERMT1, SFT2D3, MAGEE2, FCMR, TNIP1, TMED2, POLE, DDX54, USP8, SLC25A18, ARHGEF26, SMAD2, PPAN, LMBRD2, TOM1L2, LAMA1, PLXNA1, TRAPPC5, G2E3, MYT1L, SIPA1L1, F13A1, HINT1, MAT2A, H2BC14, EPHA2, GHITM, HEG1, SRSF11, PRMT1, PLXNA4, UST, UBE2G2, FGD3, RHOA, TTC23L, IL6ST, ABCC8, PLXNB2, ITGAL, SERINC1, APOBR, LRCH2, ENTPD6, CALCOCO1, NAGPA, FADS2, PRDX1, KLC3, RFTN1, CABLES1, NME1, APEH, MNMIP1, CENPE, HMGN1, ACOT13, MTHFD1, ZDHHC3, SRA1, GRAP2, SPX, DUSP2, CCDC77, RPL39, AIMP2, AGPAT5, SLC1A4, ADAMTSL2, CHD6, GALNT18, CAPN7, DPP4, DNAJC7, MFSD6, IHO1, SMPD1, ZNF160, GCNT2, MDFIC, GK5, USP24, ANGPT1, METAP2, PTBP3, SH2D3C, GOLGA7, CTSW, EPHB1, LSP1, DHRS1, MORF4L1, BPNT2, MFNG, PTPN6, CC2D1A, NDST2, CHP1, NIPBL, IFNA6, SYT16, ACO2, LRP10, PIGT, PFKP, KLRK1, CSF2RB, PLA1A, UBE2D3, TMEM200A, B4GALT7, PNP, KCNK15, TINAG, DCHS1, UBE2S, STK17A, SLC37A2, ADNP, TYMS, DCD, SCARB2, ATP6V1B2, PUDP, MUC2, ANAPC2, GSK3A, MDH1, STX7, SNX5, DDX55, NAGA, TSG101, RSPH14, MYLIP, SH3KBP1, SIPA1, GNB2, TMEM131L, RPL38, ATP2B1, GDF15, H1-2, ANO9, RGS19, RCBTB2, CCDC6, NEDD4, GLRA3, ADK, WEE1, ARHGAP17, TPI1, ADAM22, CPD, SMAD7, BPIFB3, CYCS, HEATR5B, DDX47, MAGED2, GALE, EIF4G1, XPR1, YBX1, MGAT3, CENPN, PSMA6, OR11G2, SPINT2, FLOT2, NSMAF, RUVBL1, PLEKHG1, DGCR2, NCSTN, MINAR1, MRC2, EDEM1, TAF10, CPXM1, CCDC93, IMPDH2, MUC19, WDR91, SSNA1, CLYBL, CLOCK, CDC42, ABCB6, EPS8, CALM1, HYDIN, MRPS15, DNASE1L2, MLF2, MT-ND6, CYB561, LRP8, SPAG9, AARS1, TPRG1L, SSR4, RABGGTA, RPL5, RPL37, CLDN3, GPR183, ABCA5, MFF, JUP, DDX18, CTNNA1, TMEM97, POMGNT1, ADAM8, SGCE, SDSL, DTX3L, RPA1, FRMPD3, RPL18, SERPINB9, SPAST, NCF4, PSMC3, TONSL, WDR45B, ASCC1, SPTBN2, AKT3, FMNL3, IL17RB, IL2RB, TAF9, PPP2R1B, IGSF3, RPL7, EVL, EPHA10, C1orf94, ZNF181, NLRC4, C1R, ATP7B, H2AC20, CCT6A, H4C1, NDFIP2, AHNAK2, CLEC2D, LAP3, HLA-DRB3, PTPRK, TMC7, WWC1, PYHIN1, PRMT7, GSDME, RIN2, ABHD14A, GSN, MICU2, ST3GAL1, REEP4, TRPV2, PSMA4, KDF1, HNRNPU, BIRC3, NID1, PIK3R1, FNBP1, GORASP2, RBL2, CD101, IARS1, CYP7B1, CCNT2, PNMA1, CD86, CD151, MCM5, RELN, MVD, SMC5, KIF15, STN1, ISOC1, ATG4B, ZNF684, OAS2, GALNT8, KIAA0319L, ADGRE2, CARM1, TGOLN2, PPP1CA, SMPD4, MAGED1, CIBAR1, CD79A, SELENOH, MGAT1, ATP6V1A, NID2, PSMA3, RABIF, XIRP2, NIPAL2, CD27, PPP1R3A, UBAP2L, PELI1, TMED7, PIK3C3, NEDD1, WBP2, MAN1B1, DHX57, TNFRSF11A, MSMO1, TECPR1, UBQLN1, TAX1BP1, UBE2I, HSD17B7, N4BP2L2, HMGB1, RAB10, GNPTG, HMCN1, TMEM165, NPAS1, SLC38A2, CIART, TMEM63A, SP3, PHGDH, NDUFS5, GNA13, PSMF1, CHST7, LRRC3, RPL4, IL18R1, EHD1, PRKAR1B, ITSN2, NAPA, EEA1, IGF2BP3, PDE3B, SPPL2A, NOL7, CSE1L, GIMAP5, RTCB, H1-5, CHUK, COPB2, TRAF5, FAM13A, PAM, IFI16, SEMA4B, CDC50A, SWAP70, KDM6A, EIF3F, GOLGA3, CIITA, QSOX1, CCT3, GRHPR, MCRS1, PRLR, NOP58, HLA-DQB2, A4GNT, COX7C, ABCA7, SCFD1, TMBIM6, BMPR1A, TRPC4AP, PRH1, CLK3, AEBP1, GAA, RPS29, ANKRD13A, BUB3, TMBIM1, ILF2, SCARF1, COL15A1, JMY, EVI5L, TIE1, MAPK1, CCNE1, PRPF40A, TMEM87B, USP13, PLD2, DDIAS, HNRNPF, PPIA, MAN2B2, HNRNPA2B1, FAM111B, PATL1, APOM, FLRT3, CREG1, RNF123, ZNF236, VWA8, CD69, IMMT, ZNF823, PKP2, PARP12, SEC31A, NUP210, CADM1, WARS1, PDZK1, CORO1A, RNASE6, FABP5, MOV10, ATAD2B, HLA-B, EGF, CCDC136, RILPL2, DST, SLC2A1, ORC5, CLDND1, SULF2, SUPT20HL1, FYCO1, LRFN3, TMC8, GM2A, SP2, USP7, SV2A, NEDD4L, EMILIN2, MS4A1, NTRK2, TIFAB, ATP6V0D1, GSTP1, NEU1, TMC6, TACC1, CNOT9, NDFIP1, CDK6, RPL14, BLNK, ST8SIA4, EIF2B4, LCK, RYK, MANBA, FLVCR1, FLNA, FKBP3, SOX11, S100A6, TMSB10, SYNRG, SYT11, NOTCH1, NWD2, CD38, LRIG1, MCCC1, PLOD3, ICAM1, PARP10, SNRPE, SLC41A2, ITPRIPL2, CHST12, SNX11, SMS, CCL3L1, GSTA5, IGSF8, RNF40, MPHOSPH8, RPL18A, ZNF460, FANCD2, TRAP1, USF3, ERAP2, MGST3, DNA2, NCKAP1L, ADAM9, AGRN, PSMD6, P2RY10, DCTN1, PCNX1, STARD3, PIK3R6, ARRDC3, TOR2A, DDX19B, ELOVL5, RYR2, GTPBP6, OXTR, STAT3, KCNJ11, OGA, STEAP2, SPRY4, CFAP298, NT5C3A, SH3PXD2A, RYR1, PDAP1, GPAA1, ZNF224, PSMB2, SHH, NSDHL, ITCH, GANAB, RPL35, EIF2A, HHATL, RNF19A, RPL30, GNA15, C5orf15, AP2S1, PRPF8, HNRNPL, SCPEP1, KARS1, VCAN, TM7SF3, PHB1, PBK, JAK3, B2M, SDCBP, SLC12A9, CPNE1, TMEM132A, TPST1, JAK1, TRAF3, ALKBH6, TMA7, EXTL2, TRIM32, GIGYF2, PPP2R1A, AGO2, HNRNPA1, MOB3A, WDFY4, BAG5, CCDC30, GTF2A1L, MYH9, AZI2, IGFBP3, FGFR4, GART, MSH6, KCNN3, SYS1, TNFRSF1A, GLIPR1, AGTPBP1, CD96, PGM1, PDXDC1, AP4E1, ERH, TTYH3, GRB2, FLCN, CHTF8, BIRC2, FAM161A, RNF114, IRX1, GRIPAP1, GGH, SF3B5, EPB41L2, PCLAF, CALML5, CCT8, GPATCH8, LEPROT, ERMP1, HSD17B4, HSPA13, PIMREG, APOC1, RNF167, NPC2, ISG20, KIF11, APOL2, SUPT5H, ITM2B, SECISBP2L, P4HA1, REC8, PCNA, PDCD6IP, EPSTI1, SEMA7A, RPL15, NYAP2, CCDC28B, ABCA2, HVCN1, A4GALT, ITM2C, IL16, PSMD12, MANEA, SH3GLB2, TTC33, MTREX, PDCD10, PATJ, QSOX2, NAPG, TMPO, PPAT, DNASE1L3, IQCH, MFN2, SEMA4D, HLA-E, JAG1, CCDC112, ATP5F1C, TNFAIP3, YTHDF3, ADAMTS7, BLVRB, PSAP, GUF1, DSC2, GORAB, TLR9, RPS21, PABPN1, LY75, H1-4, SFPQ, TIAL1, MAN1A2, ST6GAL1, UXS1, SIN3B, KIF2C, RPL10A, CDC27, EIF2B2, BID, ITGAM, POGZ, ZIK1, ADH5, PTPRE, SUSD3, SND1, SHPRH, RFXANK, HAUS3, SPTLC1, MEGF8, OAT, VAV1, ZNF512, RAB35, GABPB1, MIB1, CNOT10, COPG1, MMP15, MACF1, SETDB1, KNL1, IQGAP2, BBS4, NRDC, CD84, NECAP2, PSMB8, USP1, POLDIP3, PSME3, BIVM, ISOC2, DIPK2A, FAM20B, HEXA, TMEM64, LAPTM4A, PRDX2, ALDH9A1, HGSNAT, RPL32, TM6SF1, KRTCAP2, LNPEP, SOD1, LDHA, RSAD2, MAN2B1, SEMA6A, GJC1, LAMP5, NCAPH2, GMPR, DOCK2, ATP6V1H, CR1, EML5, ANXA2, LY86, GLMP, SHISA5, ZNF134, UBE2M, ALDOA, TNFRSF10B, SAG, WBP11, LITAF, GABARAPL1, TM9SF2, MKLN1, DAGLB, EIF3M, TAPBP, APOL3, UNC50, ZFYVE1

Column: supp_TIR117.000383_132937_2_supp_37770_p0vb9k.txt--Gene_Names
Caption: Supplemental Data
Genes (1119): VCP, EIF3G, CNTN1, INPP4B, MICALL1, SCNN1A, DUT, CD63, SELL, UBL5, PGAP4, LY86, JUN, SYNE2, U2AF2, C3orf62, PRRC2C, FN1, EIF5, LEPROT, IL7R, E2F4, HIF1A, TPX2, MASTL, MAN2B1, IL6ST, PJA2, FUT8, WRAP73, TMEM33, CD79B, ADAM19, CDC6, SIDT2, CBLL1, RFC3, KDELR2, ZBED1, ZFAND5, LAMB2, NCOA4, TXNIP, ATR, LAMC1, FTH1, AHNAK, SLC37A1, TRIOBP, CDC42, SP1, PDZD4, CCER1, DUSP14, HNRNPU, HLA-DRB1, POLA2, GLT8D1, PRXL2B, ARPC5, MTMR4, MON2, ARPC1B, TRPV2, RPA3, CTTNBP2NL, OSTF1, RBM4, ZNF33A, NSDHL, ZNHIT1, THBS4, CNBP, DNAH14, CNIH4, NRROS, MLF2, FLNC, ATP11A, CLP1, TES, CTSC, TYMP, SLAMF7, STAB1, POLR2G, CUL9, GM2A, GZMM, RORA, MELTF, CHCHD2, ZCCHC4, CD93, IGSF6, PCBP1, HDAC9, AP4B1, TPP1, DCPH1, SACK1D, GXYLT1, CEP135, CIAO3, IL33R, DMXL2, MCM8, TONSL, RCBTB1, LNPEP, PHF11, VPS13B, PELI1, CCN1, C1R, COL11A1, HK3, ITGB2, RPL10, TRMT1, IL2RA, PSMD6, SPINT2, COPS4, CD44, HIVEP2, IL17RB, GOLGA7, RALGAPB, ECEL1, NDUFB9, CLIC1, HDAC1, TTC3, C2, STX8, SGPP1, GTF2A2, FEN1, SIMC1, COPS8, CERK, LAYN, RABGGTB, CLNS1A, PGLYRP2, TMEM59, SCIN, PITPNB, TRIM42, ZSWIM6, SEMA6A, CMIP, GPX7, CFH, EEF2, CDCP1, COPB1, AP3M1, TLR4, FDFT1, RPS8, RPS15A, DDB1, KNDC1, SLC2A3, ICAM1, AOPEP, GDF5, ETS2, YWHAQ, GALNT7, POLE, PCBP2, PLD3, TRPM6, ALKBH3, ATP2B4, PACSIN2, IL27RA, TIFA, TYROBP, IL3RA, PEX3, PWP1, NCOR2, HLA-C, SLC14A2, C3AR1, ADGRE2, LRP5, SPDL1, WLS, ATP2C1, ALOX12, CCT4, CORO1A, TRAPPC1, CEACAM16, DHCR24, PORCN, CTSS, HEXA, OTOGL, APOBEC3C, NLRC5, TBK1, ELOVL6, KDM4B, SERINC1, GSTP1, IGF2R, EYS, SCAF11, DENND4C, THOC6, ERP44, DDX60, IRF2BP1, NDUFB1, MAGEE1, OPTN, DAAM2, MLH1, SLC39A3, ARPC3, IER2, MXRA5, PDS5A, COMMD8, GPR174, ZNF655, POLR2B, CEMIP2, OAS1, STAM2, ECE1, NAPRT, PKHD1L1, CD82, DIAPH3, NRCAM, FLT1, RECQL4, M6PR, APEX1, IL18R1, ZNF687, IPO4, POGLUT1, HMGCR, S1PR4, ABCA4, FGD6, WDR54, SLC52A2, ACP5, R3HDM4, RPS16, CUL1, ZNF654, OAS3, IST1, PMPCA, SLAMF6, UTRN, GLRX3, DCTN1, C6, AZIN2, TF, XPO5, CHEK1, MAU2, GNPAT, PMF1, USP24, SEMA7A, NF1, IQSEC1, PXDN, ZNF548, TRAPPC5, ST6GALNAC4, CLEC11A, MAP3K5, RASAL3, USH2A, SRGN, CCDC80, CALCOCO1, TRAF1, COMMD10, RPL14, ZNF227, DCAF6, NOTCH3, RAD50, COL6A3, NOL8, CCT8, CLTA, ALKBH5, AGPS, ARIH2, INTS15, XAB2, FASN, NKRF, C8G, DUSP6, ZC3H3, SLMAP, IGFN1, VSIG4, THAP9, RPL11, FLNA, CR2, GRAMD2B, SMG8, DEK, CXCL12, STAG2, GNB2, DDX39A, LRP12, PTAFR, SRP9, TNFRSF4, LILRB4, CSDE1, MAP4, RLBP1, RPL9, NOAZFP, MS4A6A, TIMP1, CD37, ATF7IP, DOCK8, LDHB, MBNL2, PFN1, CMKLR1, BEND4, RAB21, CLDN14, MOSPD2, POLR2K, PRDM1, RELN, VPS50, XAF1, COA4, WDR33, DLL1, CX3CL1, SAMHD1, FGFR1, SPPL2A, PTPRO, ZNRD2, COG4, KLHL18, RPL30, DCAF17, MIIP, RRP9, DOCK9, SLFN5, FGG, LY75, PGAP2, F13B, ZFTRAF1, TMEM127, NECTIN3, FGL2, DUSP8, DOP1B, SLITRK6, TSPAN32, NDUFS7, RRM2, ANAPC4, THEM6, DOCK1, LYN, RRN3, TARDBP, CPSF1, TNFRSF13B, GPR137, MPEG1, ING5, TLR7, CCR7, N4BP2L2, IL4R, ZNF165, TTC21B, YWHAE, YWHAZ, RPP21, DCAF7, PPP1R18, PPP2R5D, HDAC2, SEL1L, HNRNPA1, CDKN1A, MYD88, RMP64, TIMM17B, IL21R, DGKQ, GATC, A2M, HCK, ACTR3, CD46, KIRREL2, CCL4L1, COCH, TNPO1, LGALS8, TNFSF13B, SP5, ZNF613, LONRF1, OFD1, OAZ1, MTMR8, NUS1, PLXNC1, JTB, CENPF, GZMA, PRPF19, HARS1, CNOT10, HLA-DMA, IL4I1, PCM1, ZNF669, GBP5, SYVN1, SKP2, RBX1, ARHGEF6, ART5, LSR, BAHD1, SLC25A3, PRDX3, LGSN, DAG1, SESTD1, TENM2, CYBB, NASP, MYNN, TOP3B, POGZ, MTMR6, UBA1, ITM2A, TMEM214, ITGAL, EEIG1, PSTPIP2, CCDC81, SS18L2, SOAT1, CD69, HLA-DPA1, CLDND1, SIPA1, EAF2, VWF, HLA-DQB1, SMARCB1, CYP51A1, WHR1, CCL3L1, TNS3, MCM3AP, RNF169, EXT2, NDNF, FCGBP, OAS2, ITM2B, RPL17, DST, CCL14, ILK, PDXK, SPAG9, MVP, IGFBP4, ABCC10, PSMC5, TYW2, PTPRC, MYPOP, SCARB1, CRIM1, ANKMY2, ZNF112, CYFIP2, PSMB4, HAPLN3, MAGED2, PSMD4, PARP14, MOB4, PAIP2, RNF213, THBS2, WDR1, BOP1, FCSK, CXCL10, PSMD12, SLC6A1, TMEM107, SNUPN, MIF, UGP2, SEMA4D, CBR1, CACUL1, PIM1, CRYGB, KIFAP3, CCND2, PRAME, ABHD2, NFKBIA, CANX, AHR, HLA-A, HLA-DRA, PKN3, URB2, XRN2, TTC38, PREX1, TYK2, RUVBL1, FBXL20, SLC71A2, RIC1, SPG11, PLEC, WRNIP1, NIBAN1, FCER2, CNOT1, ZNF496, NUF2, ACACA, UTP15, TRAF3, TCF20, RPL3, SENP3, TMEM205, PSMA1, PPIG, LBR, ASPM, PSMD1, INTS1, ZMYM2, TAX1BP1, IGSF10, NCKAP1L, MGAT1, TBCB, HSPG2, ZNF302, PAICS, NICN1, TASOR, C3, UBXN6, MED16, SF3B1, OR3A2, CORO7, PRNP, CTSH, RLF, CALCOCO2, FBN3, NARS1, VPS51, ROR1, CUL4A, ITGB7, B2M, ELANE, LPA, VPS8, CAD, DGKD, HIPK3, PITPNA, BST2, MCCC2, RAB14, SETD2, GC, NAA35, KNG1, GPS1, KIF18B, RHBDF2, RANBP2, FRAS1, SF3B4, MYCBP2, RFXANK, GPR65, SAAL1, RPA1, NCR3, UBA3, TXNDC11, COA7, CCL15, TIGD2, NEK9, C2CD3, OCIAD2, ZNF526, SPTAN1, VPS35, SARNP, TRANK1, TNFSF14, GGPS1, PSAP, TNFRSF1B, ANKRD17, SLC27A5, DDX55, COL6A2, HLA-B, PFAS, TSC2, EMILIN1, CSF1, VWC2L, RPS6, INTS10, LDHA, LARP7, LRCH1, ZNF580, ADCY7, JUND, SQSTM1, CD70, STT3B, MAP4K2, PER1, JAM2, CACNA1C, TAP2, GNA13, SLC49A4, OSM, SHARPIN, NOTCH1, CD59, BANK1, THYN1, LUC7L3, MID1, CD79A, ANAPC5, TP53, TNFRSF10B, PRRT3, PLEK, GTPBP2, SNRPD2, ATP5MK, MITD1, LTBP2, MACF1, ATP5F1E, PRF1, MAP10, ICAM2, NPC2, ENG, GTF2H1, LYPLA1, HTT, CCL5, C1GALT1C1, HELZ2, GART, SETX, PTGFRN, IL2RG, PALM2AKAP2, MTFP1, BMPR1B, BAG3, FGA, SEMA4B, TOPBP1, MTBP, ZMYM4, IPO5, NEU1, PLTP, NMD3, PDHA2, ADRM1, FCMR, DNAAF1, COL1A1, SPINK7, HLA-DPB1, CTSD, ZNFX1, RNF157, THADA, PLXNB2, DNAJA4, GNPNAT1, ZNF296, KPNA2, PRXL2C, CLSTN1, TRADD, UGT2B15, MSH6, STYK1, DOP1A, ITM2C, SORL1, TXNDC9, MME, PLPP5, HEPH, SPAG5, KAT8, RACK1, TMT1A, GATD3, EPAS1, BLTP1, TTYH3, RAB31, TRAPPC11, RUBCNL, DAPK1, NFATC3, FBXW8, FBLN2, RNF13, LY6E, ZCWPW1, LRBA, ILF3, KEAP1, CNPY3, TNIP1, P2RY10, CD163, CASP4, PHKA2, CPXM1, RAVER1, ST6GAL1, PGK1, GIMAP4, CAT, DRD3, SLC20A1, CAPN2, SSPN, ARID5A, MR1, JAK3, SETD7, RFTN1, RLIM, ORC1, MGRN1, ENPP2, ATP8A2, NUCLEOLIN, ETS1, ECT2, ZNF341, NCAPG2, TRPM2, TAPBP, WWTR1, TRIM38, PLCXD1, MLX, KLF10, UBA52, GNB1, CTSZ, MAPKAPK2, TMC3, TM9SF4, WWP2, CCT3, UBR2, PCNT, NAGA, MELK, COX6B1, ZFAND6, TMEM50A, PIP5K1B, HLA-DOB, JUNB, EXOSC2, SNX6, TMEM50B, FTL, INSIG1, ELMO2, ZNF217, DDX1, HDLBP, CD5, BANF2, DCAF1, HECTD2, GSK3A, CEP104, RPAIN, TYMS, VN1R2, WDR7, SPOCK2, BARD1, P3H1, PNPLA6, LGALS1, CCL3, ACTR2, IFI35, FMNL1, DNAJB4, SMG6, FEM1B, CCM2, MRPS34, LIMD2, CFB, INTS5, FGD3, NUP210, UPF2, CNTNAP1, SPTLC2, AOAH, DNAJA1, IPO8, VCL, STAT1, BACC1, PAX5, ELOVL5, CAPRIN1, SLC23A2, SPINT1, RNF114, ZNF417, CCNI, SKP1, MORC1, LIX1L, YPEL3, MRC1, TOR2A, RAC1, VPS28, CNPPD1, PRUNE1, RFX7, RPA2, MGAT2, TRIM28, BRAT1, EIF3F, HLA-DMB, RABGAP1, PRPF31, CYTH1, JAKMIP2, FOLR2, LDLR, JUP, BNIP2, AXL, MTREX, CXCL13, HLA-E, B4GALT1, FRMPD4, ABCB11, ALPK1, ERLIN2, EIF3I, MXRA8, ENOPH1, RNF19B, SLC39A6, TNFRSF10A, HLA-DQA1, PRKAR1A, COPA, PTOV1, ASCC3, PPP6C, MCM5, CCDC88C, ATAD2, INPP5B, SMU1, TMEM106B, WDR6, RIPOR2, IER5, ATP11C, NPRL3, PPDPF, CLU, ATOH1, LAS1L, STXBP2, DDX49, CAPN15, LGMN, RNASE6, MRC2, RHOG, FSCN1, SEC24A, RAC2, ATP1B1, MTHFD1, P4HB, NME3, GLG1, RPL4, TNFAIP3, HNRNPF, NR1D2, TUFM, RABGAP1L, TMEM87B, ATL2, CYFIP1, POLR1B, CFAP54, CCL4, KMT2C, DRAM1, POP5, MMRN1, HNRNPA3, NOTCH2, ETNK1, HLA-DRB3, CD55, WDR83, RABAC1, TNF, NUP160, TM9SF2, DSTN, NCAPH, EIF3A, CDYL, PTPRA, ATAD1, TFRC, ID3, CDCA8, PPP4C, ADAMTS18, PIEZO1, OMA1, PCSK7, NGRN, TRAF7, TSTD2, IGFBP7, WDR77, TNFSF10, SUDS3, NHSL1, IKBKG, SCUBE2, RIMKLA, MAPK8IP3, KDM2A, PPM1A, RTF2, CCL18, ZNF322, LYSMD2, CEP57, XPO7, CSRP1, DCAF5, CALR, CORO1C, ZNF451, ANKRD52, ACTR8, LRP1, PLEKHH2, NIT2, KLF6, WNK3, USP20, MCMBP, GZMB, ADAM8, CARM1, ATP5MC3, C3orf38, GPR171, SP100, RCC2, SIT1, HSPA8, MIB1, MAT2B, CA8, CCL17, TNFRSF8, CD96, C1S, LGALS3BP, GRN, CCR10, UCHL1, ITPKB, QRICH1, LYZ, GALNT10, GABRA6, PLA2G2D, LCP1, CD48, SNTB2, FBXL5, ATP1A1, ERO1A, NCSTN, CLIP2, CDC27, GNS, HSPD1, ZC3HAV1, MKLN1, IFNGR1, TXNDC17, TRAPPC4, GPNMB, PHF3, ATP1B3, NID1, CTSB, SNRNP200, ELP1, CHFR, ZNF211, UGCG, CD74, BCAS3, UNC13D, POU2F2, VPS45, FBXO7, BTRC, PLEKHA5, WDR18, HNRNPDL, DIAPH1, TIMP3, EGFR, PRKDC, STAG3, PPP2R5C, PPT1, HNRNPK, TJP2, GMPR2, ZNF737, BBS9, TNFAIP2, TIPE2, NPLOC4, NQO2, DGCR2, JAK1, PARP4, IFI30, PLG
